Paper: PMC12627566
Source: Rummagene, which extracts columns of genes from supplementary tables. Genes are given as human symbols even where the study used another organism, and not in the table's order.

Column: 41467_2025_65055_MOESM6_ESM.xlsx-Supplementary_Data_4-ensg
Genes (63): MLLT10 MON1A RBM6 TTC12 ANKK1 MST1 DEFB135 SEMA3F RP1L1 NLGN1 AMIGO3 IP6K1 MTMR9 DRD2 CAMKV INKA1 NCF1 MAD1L1 EFEMP1 CPEB2 CASZ1 SOX7 DEFB136 GMPPB TSC22D2 ATP9B XKR6 PBX3 GNAT1 SBSPON LRP1B GTF2IRD2 BLK PINX1 ILRUN BMAL1 SNRPC TERF1 RBM5 DNAJC1 UBA7 PHB1 SMAD3 CDHR4 TNKS CTNNA3 MST1R IQCH MSRA CABCOCO1 MAPKAP1 TIPARP TRAIP FOXP2 RNF123 AAGAB DEFB134 ZNF652 BLTP3A ARPP21 SKIDA1 MAML3 BMP4

Column: 41467_2025_65055_MOESM6_ESM.xlsx-Supplementary_Data_4-symbol
Genes (64): TNKS PHB1 RBM6 RNF123 XKR6 ZNF652 GMPPB CDHR4 TTC12 NLGN1 MST1 CTNNA3 LRP1B PBX3 DEFB134 BLK MAPKAP1 CASZ1 DEFB135 SBSPON MSRA BMAL1 CPEB2 PINX1 MAML3 INKA1 TSC22D2 DEFB136 ATP9B MST1R MON1A MLLT10 SKIDA1 TIPARP AMIGO3 AAGAB ANKK1 SNRPC RP1L1 GTF2IRD2 FOXP2 TRAIP MTMR9 GNAT1 DRD2 CABCOCO1 MAD1L1 SOX7 NCF1 SMAD3 BLTP3A GTF2I IP6K1 ARPP21 EFEMP1 SEMA3F TERF1 RBM5 IQCH ILRUN BMP4 DNAJC1 CAMKV UBA7

Column: 41467_2025_65055_MOESM8_ESM.pdf-1-ensg
Genes (32): SEMA3F NCF1 MON1A IP6K1 ILRUN AMIGO3 CDHR4 SNRPC MAD1L1 TRAIP BLTP3A GTF2IRD2 TIPARP MST1 RBM5 UBA7 MST1R FOXP2 LRP1B GMPPB ARPP21 MAML3 GNAT1 CASZ1 NLGN1 RNF123 TSC22D2 CPEB2 INKA1 CAMKV RBM6 EFEMP1

Column: 41467_2025_65055_MOESM8_ESM.pdf-1-symbol
Genes (33): MST1 GTF2IRD2 SEMA3F MST1R LRP1B BLTP3A TIPARP RBM5 ILRUN NLGN1 CDHR4 GTF2I CPEB2 MAD1L1 CAMKV RBM6 SNRPC CASZ1 MON1A TRAIP INKA1 EFEMP1 NCF1 GNAT1 TSC22D2 RNF123 GMPPB AMIGO3 FOXP2 IP6K1 UBA7 ARPP21 MAML3
